Paper: PMC7275121
Source: Rummagene, which extracts columns of genes from supplementary tables. Genes are given as human symbols even where the study used another organism, and not in the table's order.

Column: 42943_2020_Article_9.nxml--Driver
Caption: offered for each of the drivers of competitive manufacturing and are shown in Table **2**  Suggestions for enhancing drivers of manufacturing competitivenessD1D2D3D4D5D6D7D8D9D10D11D12
Genes (7): DIO3, UBA7, DIO2, CENPX, MAB21L3, USE1, ACKR2
